Gene lists read by software from the paper's tables and supplementary files (Rummagene). Names were converted to human gene symbols, whatever the organism studied; row order is not kept.

Genes (10): MMP10, DUSP6, CGA, MMP3, EGR1, CRH, S100A4, SCN7A, VGF, SPRR1A
Column: main.nxml--Log_2_ratio_values_of_genes_with_largest_change_in_expression_compared_to_control
Caption: (i.e., functional pathways). We examined the affected pathways and systems due to NGF treatment (**Table 1**)  Top IPA identified genes and functions following NGF treatment for 24 hC5ORF13NCALDCA12RAMP1ULK1MT1FDIXDC1SCTRPPP2R2BCXCR4

Genes (9): CXCR4, CA12, MT1F, RAMP1, NCALD, DIXDC1, PPP2R2B, ULK1, SCTR
Column: main.nxml--Unnamed_2

Paper: PMC5598275
